Gene lists read by software from the paper's tables and supplementary files (Rummagene). Names were converted to human gene symbols, whatever the organism studied; row order is not kept.

Genes (13): AR, BRD4, CDK9, EZH2, HDAC8, MAP3K11, MDM2, MYC, PAK1, PARP1, PARP2, S100A4, TRIM24
Column: ijms-25-13518.nxml-Table_2-Target

Genes (5): CRBN, DCAF16, KEAP1, MDM2, VHL
Column: ijms-25-13518.nxml-Table_2-E3_Ligase

Paper: PMC11676458
